Paper: PMC5273810
Source: Rummagene, which extracts columns of genes from supplementary tables. Genes are given as human symbols even where the study used another organism, and not in the table's order.

Column: 12864_2017_Article_3510.nxml--Protein_Function
Caption: experimental dataset (Additional file 7: Table S5a). Our analysis revealed 16 DEGs (IRF9, STAT1, FCGR**2**)  Interactions by protein function. Sixteen "over-connected" genes in VL-blood expression profileTFsSTAT1ReceptorsKinasesProteasesPSMB8PhosphatasesEnzymesOthersTOMM34IFIT3SERPING1NCF4TAP1ISG15
Genes (8): TOMM34, ISG15, SERPING1, IFIT3, TAP1, STAT1, NCF4, PSMB8
